Paper: PMC8261504 (part 27 of 183)
Source: Rummagene, which extracts columns of genes from supplementary tables. Genes are given as human symbols even where the study used another organism, and not in the table's order.

Column: ADVS-8-2101458-s013.xlsx-S_Table_8_3_GSE21032-Unnamed_40
Caption: Supporting Table 8.3  Click here for additional data file
Genes (1955): A2M, ABCA2, ABCA9, ABCB6, ABCC1, ABCC11, ABCE1, ACAA1, ACAA2, ACACA, ACADSB, ACADVL, ACAP1, ACAT1, ACKR1, ACO2, ACOT7, ACOX1, ACOX3, ACSM2A, ACSM2B, ACSS3, ACTN1, ACTN4, ACVR1B, ADA, ADAM12, ADAM15, ADAM17, ADAM23, ADAMDEC1, ADAMTS18, ADAMTS19, ADAP2, ADARB1, ADCY1, ADCY2, ADCY3, ADCY6, ADCY7, ADCY9, ADD2, ADD3, ADGRL3, ADH1C, ADIPOR2, ADIRF, ADISSP, ADM, ADRB1, ADSL, AFP, AGFG1, AGFG2, AGO2, AGPAT2, AGTR1, AHR, AIG1, AK4, AKAP17A, AKAP5, AKAP7, AKR1C3, AKT1, AKT1S1, AKT2, AKT3, ALDH18A1, ALDH1A3, ALDH3B1, ALDH5A1, ALDH7A1, ALG14, ALG2, ALOX5, ANAPC7, ANK2, ANKRD11, ANKRD40, ANLN, ANP32E, ANTXR1, ANXA1, ANXA7, ANXA8L1, AP2A1, AP3S1, APEX1, APH1B, API5, APLP1, APOA4, APOB, APOBEC3B, APOBR, APOC1, APOD, AQP12A, AQP3, AQP9, AR, ARC, AREG, ARF6, ARFIP2, ARFRP1, ARHGAP11A, ARHGAP26, ARHGAP42, ARHGAP44, ARHGDIA, ARHGEF1, ARHGEF17, ARHGEF25, ARID4A, ARL3, ARL4A, ARL8B, ARMC1, ARMCX4, ARMCX6, ARNT, ARPC1B, ARPC2, ARPC3, ARPC5, ARRDC3, ARSB, ART1, ART4, ASB12, ASCC1, ASIC1, ASIC2, ASPA, ASTN2, ASXL1, ATAD2, ATF1, ATF2, ATF3, ATF6, ATG4D, ATP12A, ATP1B1, ATP1B3, ATP2A2, ATP2A3, ATP5PB, ATP5PO, ATP6V0D1, ATP6V0E1, ATP6V0E2, ATP6V1E2, ATP6V1F, ATP6V1G1, ATP6V1H, ATP8B1, ATP8B2, ATR, ATRX, AURKC, AUTS2, AVP, AVPR2, AZU1, B3GALNT1, B4GALNT2, B4GALT5, BAALC, BAD, BAG4, BAG5, BAIAP2L2, BAK1, BAX, BBOF1, BBX, BCAR1, BCAS1, BCAT2, BCHE, BCL10, BCL11A, BCL2, BCL2L1, BCLAF1, BFAR, BGN, BHLHE40, BHMT, BICD2, BIK, BIRC2, BLOC1S2, BLOC1S4, BLOC1S6, BLVRB, BMI1, BMP2, BMP4, BMS1, BNIP3, BOC, BRAF, BRAP, BRCA1, BRCA2, BRD2, BRD8, BST2, BTF3, BTG1, C12orf76, C19orf33, C1QB, C1QC, C1QTNF1, C3, C3orf52, C5, C8B, C9, CAB39, CACYBP, CAD, CADM4, CALM2, CALM3, CALR, CALU, CAMK1, CAMK2B, CAMK2G, CAMK4, CAMKK1, CAMTA2, CAP1, CAP2, CAPG, CAPN1, CAPN3, CASC3, CASKIN2, CASP1, CASP2, CASP3, CASP7, CASP9, CAV1, CAV2, CAVIN3, CBFA2T3, CBLB, CBLN4, CBS, CBX4, CBX6, CCDC137, CCDC50, CCIN, CCL2, CCL3, CCL5, CCN1, CCN4, CCNB1, CCND1, CCNE1, CCNG2, CCR1, CCR10, CCR2, CCR5, CCR7, CCT2, CCT3, CD244, CD247, CD248, CD27, CD28, CD4, CD40, CD44, CD53, CD55, CD74, CD86, CD9, CD99, CDC14A, CDC20, CDC25A, CDC37L1, CDC42, CDC42BPB, CDC7, CDH19, CDH2, CDH6, CDK1, CDK2AP1, CDK2AP2, CDK4, CDK5RAP1, CDK5RAP2, CDK7, CDKN1A, CDKN2A, CDKN2C, CDKN2D, CDT1, CEACAM1, CEACAM6, CEBPD, CEBPZ, CENPA, CENPF, CENPT, CENPU, CEP192, CER1, CERK, CES1, CFDP1, CFP, CGN, CHAC2, CHAF1A, CHD1, CHD4, CHEK2, CHKA, CHKB, CHMP1A, CHMP4B, CHP2, CHRNB1, CHRNG, CHST1, CHST11, CHST15, CHST6, CIB1, CIITA, CIMIP5, CIP2A, CIRBP, CISD3, CISH, CITED2, CLDN11, CLDN17, CLDN4, CLEC10A, CLEC4M, CLIC4, CLNS1A, CLSPN, CLTC, CMKLR1, CNBP, CNIH4, CNOT3, CNPY2, CNPY3, CNR2, CNTLN, CNTNAP3, COA1, COBL, COG2, COL10A1, COL14A1, COL15A1, COL16A1, COL19A1, COL1A1, COL1A2, COL26A1, COL3A1, COL4A1, COL4A2, COL5A1, COL6A3, COL8A1, COL9A3, COLEC12, COMMD3, COMMD7, COP1, COPE, COQ5, CORO1A, COTL1, COX17, COX18, COX4I1, COXFA4, CP, CPA3, CPE, CPEB1, CPEB3, CPNE3, CPSF2, CPT1B, CREBBP, CREG1, CRIP1, CRK, CRKL, CROT, CRTC3, CRYGN, CSF3, CSN3, CSRNP1, CSTB, CSTF2T, CTC1, CTCF, CTDP1, CTDSP1, CTRC, CTRL, CTSA, CTSC, CTSH, CTSS, CUX2, CX3CR1, CXADR, CXCL1, CXCL10, CXCL14, CXCL16, CXCL3, CXCL5, CXCL8, CXCL9, CXCR3, CYCS, CYP11A1, CYP1A1, CYP24A1, CYP2A7, CYP2C19, CYP2F1, CYP2J2, CYP4F11, CYSRT1, DAB2, DACT1, DAXX, DBI, DBT, DCAF7, DCN, DCTN1, DCUN1D5, DDOST, DDR2, DDX19A, DDX19B, DDX21, DDX28, DDX39B, DDX49, DDX6, DDX60, DECR2, DEFA4, DEFA5, DEFB103A, DEFB103B, DEFB4A, DEGS1, DEPDC7, DEPTOR, DERA, DGAT1, DGKA, DHFR, DHRS3, DHRS9, DHX15, DHX29, DHX58, DIO2, DIPK1A, DKK1, DKK3, DLAT, DLD, DLG3, DLL1, DLX6, DNAH5, DNAJA4, DNAJC18, DNAJC4, DNAJC5, DNAJC9, DNM2, DOCK1, DOCK4, DOCK8, DPF3, DPH5, DPPA3, DPT, DPYD, DRAM1, DRD5, DSPP, DST, DTNA, DTX3L, DUSP2, DUSP3, DUSP4, DUSP5, DUSP6, DUSP9, DVL1, DYNC2H1, DYRK4, DZIP1L, E2F2, EBF2, EBF3, EBP, EBPL, ECEL1, ECHDC2, ECI2, EDNRA, EEA1, EEF1D, EEF2K, EEIG1, EFEMP1, EFNA5, EFNB2, EGFR, EGLN3, EHF, EHMT2, EID2B, EIF1AX, EIF2AK1, EIF2S2, EIF2S3, EIF3A, EIF3C, EIF3D, EIF4B, EIF4E, EIF4G2, ELAPOR1, ELF5, ELMO1, ELOF1, ELOVL2, ELOVL6, ELOVL7, ELP1, EMC1, EMC6, ENDOG, ENPEP, ENPP5, EP300, EPAS1, EPC1, EPCIP, EPHA3, EPHA4, EPHX1, EPS15, EREG, ERLIN2, ERO1A, ETV2, ETV5, EVI2A, EXOSC2, EXOSC3, EXOSC9, EXT2, EZH2, F10, F13A1, F2, F2R, F2RL3, FABP1, FAM110B, FAM114A1, FAM124A, FAM13A, FAM222B, FAM3A, FAM3C, FAM53B, FAM89A, FAM8A1, FANCG, FANCI, FARSA, FASLG, FAT2, FBH1, FBLN1, FBXO5, FBXO9, FBXW11, FCER2, FCGR1A, FCHO2, FDX1, FEN1, FERMT2, FEZ1, FGB, FGF10, FGF18, FGF2, FGF22, FGF5, FGF6, FGFR1, FGFR3, FGL1, FGL2, FHIT, FHL2, FILIP1L, FJX1, FKBP3, FLNC, FLT3, FLT3LG, FMR1, FN1, FNDC3B, FNTA, FOS, FOSL1, FOSL2, FOXM1, FOXO3, FOXP1, FOXP3, FRK, FRMD6, FSHB, FSIP1, FTSJ3, FUBP1, FUBP3, FXR2, FXYD1, FXYD5, FYN, GAA, GAB1, GAB2, GABARAPL1, GABPA, GABRE, GADD45A, GADD45G, GAGE1, GAK, GAL3ST1, GALNT6, GALNT7, GALNT9, GAS2, GAS2L1, GAS2L3, GASK1B, GAST, GATA3, GATAD2A, GBP1, GC, GCDH, GCH1, GDI2, GFM2, GH1, GHR, GIMAP4, GINS2, GJB2, GLCE, GLDC, GLG1, GLOD4, GLP2R, GLRB, GLT8D1, GLT8D2, GLUL, GMFB, GMNN, GMPPA, GMPR, GNA11, GNA12, GNA13, GNA14, GNAI2, GNAO1, GNAQ, GNAS, GNAZ, GNB4, GNG11, GNG2, GNG3, GNG5, GNGT1, GNLY, GNPDA1, GOLGA5, GOT1, GP9, GPD1, GPR153, GPR160, GPR3, GPT, GPX8, GRAMD2B, GRB10, GRB2, GREB1, GRHPR, GRIA2, GRIA3, GRIN1, GRK1, GRK2, GRP, GSDME, GSK3B, GSTM2, GSTM3, GTF2H2, GTF2H4, GTF2I, GTF2IRD1, GTF3C3, GUCY1A1, GUCY2C, GUCY2D, GUSB, GYG1, GYPC, GZMA, GZMH, GZMM, H1-10, H1-2, H2AZ1, H2BC21, H2BC5, H3-3B, H4C15, HAND1, HAP1, HAS2, HAX1, HBEGF, HCST, HDAC1, HDAC7, HEG1, HELLS, HELZ, HERC2, HERC5, HHEX, HINT1, HIPK3, HJURP, HLA-B, HLA-DQA1, HLA-DQA2, HLA-DQB1, HLA-DRB1, HLA-G, HMBS, HMGA1, HMGB1, HMGB2, HMGCS1, HMGN3, HMMR, HMOX1, HNF1B, HNRNPA0, HNRNPA1, HNRNPC, HNRNPR, HOPX, HOXA11, HOXA5, HOXB3, HOXC6, HOXD11, HOXD9, HPCAL1, HPGD, HPGDS, HS2ST1, HS6ST3, HSD17B2, HSD3B1, HSP90AA1, HSPA4, HSPA5, HSPB1, HSPB8, HSPD1, HTATIP2, HTR2B, HTR6, HYCC1, IARS1, ICA1, ID1, ID2, ID3, ID4, IDH1, IDI1, IFI30, IFIT1, IFNA21, IFNA8, IFNAR2, IFNG, IFNGR1, IFRD1, IFRD2, IFT88, IGF1R, IGF2R, IGFBP2, IGFBP3, IGFBP4, IGSF3, IKBKB, IKBKE, IL10, IL10RA, IL13, IL13RA1, IL18R1, IL1A, IL1B, IL1R1, IL1R2, IL2RB, IL3, IL6, IL7, IL7R, IL9R, INF2, INIP, INPP1, INPP5B, INPP5D, INPP5J, INPP5K, INSR, INTS4, IPO4, IQCC, IRAK1, IRAK3, IRAK4, IRF7, IRS2, ISYNA1, ITGA2, ITGA2B, ITGA5, ITGA6, ITGA9, ITGAM, ITGAV, ITGB1, ITGB3, ITGB5, ITM2A, ITPR2, ITPR3, IVNS1ABP, JAG2, JAK2, JCHAIN, JUN, JUND, KAT2B, KCNA1, KCNA5, KCNG1, KCNIP4, KCNJ12, KCNJ3, KCNMA1, KCNN4, KCNS1, KCTD11, KDM5A, KDM6A, KEAP1, KHSRP, KIF13A, KIF20A, KIF26A, KIF2A, KIF2C, KIF3A, KIF7, KIFAP3, KIR2DL2, KIR3DL2, KLF1, KLF10, KLF13, KLF2, KLF4, KLF5, KLF6, KLF7, KLHDC3, KNG1, KPNA2, KPRP, KRAS, KRT13, KRT23, KRT75, KRT8, LAMA4, LAMA5, LAMP3, LAPTM5, LAT2, LCK, LCN2, LCOR, LDB1, LDHAL6B, LDHB, LDHD, LDLR, LDLRAD4, LEP, LGALS16, LGALS3BP, LHPP, LHX6, LIFR, LIG1, LILRA2, LIPH, LIPI, LLGL2, LMNB1, LMNTD2, LMO4, LNX1, LOC391322, LOX, LOXL1, LPAR1, LPAR4, LPAR6, LPCAT4, LPIN1, LPL, LRP10, LRR1, LSM1, LST1, LTB, LTB4R, LTBP4, LY6D, LY86, LYAR, LYN, LYZ, LZTFL1, MACF1, MAFB, MAFK, MAGEC1, MAGED2, MAGEE1, MAGI2, MAGOH, MAGT1, MAL, MAN2B1, MAOB, MAP2K1, MAP3K14, MAP3K2, MAP3K5, MAP3K9, MAP4K3, MAP4K4, MAP4K5, MAPK1, MAPK10, MAPK12, MAPK14, MAPK3, MAPK7, MAPK8, MAPKAPK2, MARCKSL1, MAT2A, MBNL1, MBNL2, MBP, MCAM, MCCC1, MCCC2, MCL1, MCM10, MCM2, MCM3, MCM4, MCM5, MCM7, MED13L, MED31, MED6, MED7, MED9, MEF2C, MEGF9, MEIS1, MELTF, MEPE, MET, METTL2B, MFHAS1, MGAT2, MGST1, MICAL2, MICB, MIF, MKI67, MKNK1, MKNK2, MLLT3, MLYCD, MMAA, MMP12, MMP14, MMP3, MMP9, MMUT, MOGAT1, MPEG1, MPHOSPH10, MPL, MPST, MPZL2, MRAP2, MREG, MRPL20, MRPL36, MRPL53, MRPS10, MRPS16, MRPS18A, MRPS30, MSH2, MSTN, MSX1, MSX2, MT-ATP8, MT-ND6, MT1A, MT1F, MT2A, MTFMT, MTHFD1, MTHFD2, MTM1, MTMR11, MTNAP1, MTOR, MTSS1, MUC1, MUC12, MUC16, MX1, MYBL2, MYC, MYCN, MYD88, MYG1, MYH10, MYH7, MYL6B, MYLK, MYNN, MYO5C, MYOD1, MYOG, NAAA, NAB1, NAIP, NAMPT, NAT9, NCAM1, NCAPH, NCBP1, NCKAP5, NCKAP5L, NCLN, NCOA3, NCOR1, NDST1, NDUFA1, NDUFA2, NDUFC2, NDUFS7, NECAP1, NECTIN1, NEDD9, NELFE, NET1, NEUROG3, NF2, NFATC2, NFATC4, NFE2L3, NFIB, NFIC, NFKB1, NFKB2, NFKBIA, NFKBIB, NFKBIZ, NFYC, NGLY1, NHERF2, NHSL3, NIPAL3, NIT2, NME1, NME2, NME5, NME7, NMI, NMNAT1, NMT1, NOG, NOP16, NOTCH1, NPEPL1, NR2C2AP, NR2F6, NR3C1, NR4A2, NRAS, NRP1, NRTN, NSDHL, NSF, NSG2, NSUN3, NT5C, NT5C1B, NT5DC2, NTF4, NUBP1, NUCB2, NUCLEOLIN, NUDT21, NUDT4B, NUF2, NUMA1, NUP107, NUP205, NUP210, NUP214, OAS2, OCRL, ODAD3, ODC1, OFD1, OIT3, OLA1, OLFM1, OLFM3, OLFML2A, ONECUT3, OPN3, OR11H1, OR2L2, OR2M5, OR4N4, OR6C75, ORC3, ORC5, OSMR, OTC, OXR1, P2RX2, P2RX3, P2RX4, P2RY2, P3H3, PA2G4, PACSIN1, PADI4, PAG1, PAGE2B, PAGR1, PAK2, PAK4, PAK5, PALLD, PALM3, PAM16, PANX1, PAPPA, PAPSS2, PARP8, PASK, PBK, PBX2, PC, PCDH17, PCDH9, PCDHB9, PCDHGC3, PCK1, PCMTD1, PCNA, PCSK2, PCTP, PDCD5, PDCD6, PDE1C, PDE2A, PDE4B, PDIA3, PDIA4, PDIA5, PDK4, PDPK1, PDS5A, PDXDC1, PDXP, PECAM1, PEDS1-UBE2V1, PELI1, PENK, PEPD, PER2, PFKM, PFKP, PFN2, PGAM1, PGAP1, PGF, PGM3, PGR, PHB1, PHF1, PHF11, PHF20, PHKA1, PHLDA3, PHLPP1, PHYH, PI16, PID1, PIK3C2B, PIK3CA, PIK3R1, PIK3R3, PIKFYVE, PIP5K1C, PIRT, PKDCC, PKHD1, PKM, PKP2, PKP4, PLA2G4B, PLA2G4D, PLAU, PLAUR, PLCB2, PLCD4, PLCE1, PLCG1, PLD2, PLD3, PLEKHA2, PLEKHM2, PLG, PLOD2, PLPP2, PLPP3, PLXDC1, PLXNA3, PMEPA1, PML, PMP2, PMVK, PNMA8A, PNN, PNPLA4, PNPLA8, PNRC1, POFUT4, POGLUT1, POLA1, POLB, POLD1, POLE, POLG2, POLL, POLR2A, POLR2F, POLR2J, POLR2J2, POLR2K, POLR2L, POM121, POSTN, POU4F2, POU5F1B, PPARA, PPBP, PPM1G, PPM1L, PPP1CB, PPP1CC, PPP1R15A, PPP2CA, PPP2CB, PPP2R5B, PPP2R5C, PPP4R1, PPP6R3, PQBP1, PRB2, PRDX1, PRDX5, PRDX6, PREP, PRF1, PRICKLE1, PRIM1, PRIM2, PRKAR1A, PRKAR1B, PRKCA, PRKCB, PRKCD, PRKD3, PRM1, PROM1, PROX1, PRPF19, PRPH, PRR11, PRRC1, PRSS23, PRSS50, PSAT1, PSCA, PSEN2, PSG1, PSMA2, PSMA3, PSMA6, PSMB10, PSMB2, PSMB6, PSMB7, PSMC1, PSMC3, PSMC4, PSMC5, PSMC6, PSMD1, PSMD12, PSMD2, PSMD3, PSMD4, PSMD5, PSMD7, PSMD8, PSORS1C2, PSPC1, PTBP3, PTEN, PTER, PTGER3, PTGER4, PTGS2, PTK7, PTMS, PTPA, PTPN1, PTPN11, PTPN7, PTPRA, PTPRC, PTX3, PVR, PWWP2A, PXDN, QKI, RAB27A, RAB32, RAB37, RAB39B, RAB3A, RAB6B, RABGAP1L, RABL6, RAC1, RAD1, RAD21, RADIL, RAE1, RAF1, RAI14, RAP1B, RAP2A, RAP2B, RARS1, RASA3, RASAL1, RASGRP3, RASL12, RASSF1, RBBP8, RBL2, RBM12B, RBM25, RBM8A, RBMX, RBP7, RBPJ, RCAN1, RCC1, RCN1, RECK, RECQL, RELA, RELL1, RENBP, RET, RFC2, RFC4, RGCC, RGN, RGS2, RGS8, RHD, RHOA, RHOB, RHOQ, RHOU, RIOX2, RIPPLY3, RIT1, RMC1, RNASE6, RNF181, RNF208, RNF31, ROBO1, RORC, RPH3A, RPL10A, RPL26, RPL3, RPL34, RPL35, RPL38, RPL5, RPL7A, RPL8, RPL9, RPLP0, RPP14, RPP21, RPRD1B, RPRM, RPS10, RPS12, RPS16, RPS17, RPS27, RPS6, RPS6KA1, RPS6KA2, RPSA, RRAD, RRM1, RRM2, RRS1, RSAD2, RSBN1, RSRC1, RTCB, RTP4, RUFY1, RUNX1, RUNX1T1, RUNX3, RUVBL1, RXRA, S100A3, S1PR1, SAA1, SAA4, SACK1H, SACS, SALL4, SAP18, SATB1, SAXO4, SC5D, SCD, SCEL, SCNN1B, SCNN1G, SDAD1, SDC2, SDC4, SDHD, SEC13, SEC14L2, SEC24C, SEC61A2, SEC63, SEH1L, SEL1L2, SELENOS, SELENOT, SELP, SELPLG, SEMA3B, SEMA3C, SEMA6A, SEMA6B, SEMG1, SERBP1, SERPINA10, SERPINA3, SERPINB1, SERPINB3, SERPINB6, SERPINE1, SERPINF2, SERTAD1, SET, SFN, SFPQ, SFRP1, SFTPD, SGCB, SGCG, SGK1, SGTB, SH3BP2, SH3TC1, SHC1, SHC2, SHC3, SHFL, SHISA3, SHMT1, SHMT2, SHOX, SHROOM2, SHROOM3, SHTN1, SI, SIN3B, SIPA1L1, SIRAL2, SKIC2, SLA, SLAMF8, SLC12A3, SLC12A6, SLC15A3, SLC1A2, SLC1A5, SLC1A7, SLC22A3, SLC25A10, SLC25A11, SLC25A4, SLC25A6, SLC26A3, SLC27A3, SLC29A1, SLC2A1, SLC2A10, SLC2A2, SLC2A5, SLC35G2, SLC38A2, SLC39A6, SLC39A7, SLC39A8, SLC3A2, SLC4A2, SLC5A3, SLC6A15, SLC6A20, SLC6A3, SLC7A1, SLC7A11, SLC7A5, SLC9A4, SLCO2A1, SLCO4A1, SLITRK3, SLPI, SMAD4, SMARCC1, SMARCE1, SMC1B, SMC2, SMOX, SMPD1, SMPD2, SMPDL3A, SMS, SNRNP200, SNRPA, SNRPA1, SNRPD3, SNRPG, SNRPN, SNX20, SNX7, SNX9, SOAT1, SOAT2, SOCS1, SOCS2, SOD2, SORD, SORT1, SOS2, SOSTDC1, SOX10, SOX4, SOX7, SP1, SP100, SPAG5, SPC24, SPHK2, SPIC, SPIN1, SPINK1, SPINT2, SPO11, SPOCK2, SPTAN1, SPTBN5, SQSTM1, SRC, SRD5A3, SREBF2, SRSF5, SRSF7, SRSF9, SS18, SS18L2, SSBP1, SSH2, SSR1, SSR4, SSRP1, SSX2IP, ST3GAL5, ST6GAL1, ST8SIA4, STAG2, STAT1, STAT3, STAT4, STAT5A, STC1, STC2, STEAP4, STK24, STMN1, STMN2, STRBP, STS, STX3, STXBP1, SUB1, SUCLG2, SULF1, SUSD2, SUSD3, SUV39H2, SYK, SYN2, SYNCRIP, SYNE1, SYT1, SYT13, SYT17, SYTL4, TAB1, TACC3, TAF1D, TAF4B, TAF5, TAF9B, TANK, TARBP1, TARDBP, TAS2R43, TBC1D30, TBCB, TCAF1, TCEA1, TCEAL1, TCF7, TCN2, TDRP, TECR, TEDC2, TEX30, TFAP2C, TFPI2, TFRC, TGFA, TGFBR2, TGFBR3, TGM2, TGS1, TH, THBD, THBS1, THBS2, THEM4, THEMIS2, THOC2, THRSP, THSD1, TIA1, TIAM1, TIGAR, TIMELESS, TIMP3, TJP1, TLN1, TLR5, TMA16, TMBIM6, TMC8, TMCC1, TMED10, TMEM127, TMEM158, TMEM161A, TMEM170B, TMEM237, TMEM259, TMEM45B, TMEM59, TMEM97, TMSB10, TMSB15A, TNC, TNFAIP2, TNFAIP3, TNFAIP8, TNFRSF17, TNFRSF1A, TNFRSF4, TNFSF10, TNFSF13B, TNRC6B, TNS1, TNS2, TOP1, TOP6BL, TOR4A, TOX4, TPD52L1, TPM1, TPM4, TPSG1, TPST2, TPT1, TPX2, TRA2B, TRAF1, TRAF6, TRAM1, TRAPPC9, TRIB2, TRIM13, TRIM21, TRIM28, TRIO, TRPC1, TRPC6, TSC2, TSC22D3, TSEN54, TSG101, TSGA10, TSPAN4, TSPAN5, TSPAN6, TSPAN7, TSPAN8, TSPYL2, TSPYL5, TSR1, TTK, TTLL4, TTLL7, TTR, TUBA1B, TUBB6, TUBG2, TUBGCP2, TUBGCP3, TXLNA, TXLNG, TXN, TYMP, UBA52, UBAP2L, UBB, UBE2C, UBE2D2, UBE2D3, UBE2E3, UBE2L6, UBE2T, UBE2V2, UBFD1, UBXN10, UBXN8, UCHL1, UGT1A10, UGT1A7, UGT8, UPK3A, UQCR11, UQCRB, USP1, USP14, USP16, USP25, USP4, VAMP8, VANGL2, VARS1, VASP, VBP1, VCAM1, VCPIP1, VDAC1, VDAC3, VEGFA, VGF, VIM, VKORC1L1, VPS18, VPS39, VPS9D1, VTI1B, VWF, WARS1, WASF3, WASL, WDR1, WDR18, WDR3, WDR43, WDR62, WDR74, WIPF1, WNK3, WNT10B, WNT7A, WNT7B, WNT8B, WWTR1, XRN1, YBX1, YES1, YIPF2, YIPF5, YRDC, YTHDC2, YWHAH, ZBTB34, ZBTB35, ZC3H10, ZCCHC14, ZCCHC17, ZCWPW2, ZDHHC14, ZFAND2A, ZFC3H1, ZFP28, ZFP36, ZFP36L2, ZFP64, ZFP69B, ZFYVE9, ZNF280D, ZNF32, ZNF394, ZNF397, ZNF43, ZNF468, ZNF473, ZNF703, ZNF799, ZRANB2

Column: ADVS-8-2101458-s013.xlsx-S_Table_8_3_GSE21032-Unnamed_41
Caption: Supporting Table 8.3  Click here for additional data file
Genes (1956): AAMDC, AATF, ABCA1, ABCB7, ABCC3, ABHD4, ABL1, ABL2, ACAA2, ACACA, ACACB, ACAD10, ACADL, ACADSB, ACAP2, ACOT1, ACOX3, ACSL1, ACSL4, ACSM3, ACSM5, ACTC1, ACTG1, ACTL6A, ACTN1, ACTN2, ACTN4, ACVRL1, ACY3, ADAM15, ADAM8, ADAMTS14, ADAMTS19, ADAMTSL2, ADAMTSL3, ADARB1, ADCK1, ADCY1, ADCY2, ADCY4, ADCY9, ADGRA2, ADGRD2, ADGRE1, ADGRF1, ADGRF5, ADGRG1, ADGRG3, ADH1C, ADH4, ADH6, ADIPOR2, ADK, ADM, ADORA2B, AEN, AFP, AGRN, AGT, AGTR1, AHI1, AICDA, AIRE, AKAP1, AKAP10, AKAP12, AKAP13, AKAP8, AKAP9, AKIRIN2, AKR1A1, AKT1, AKT2, AKT3, ALDH18A1, ALDH1A1, ALDH1A3, ALDH1B1, ALDH3A2, ALDH3B1, ALDH6A1, ALDH7A1, ALDH8A1, ALDOB, ALDOC, ALKBH3, ALX3, AMD1, ANAPC11, ANAPC5, ANGPTL2, ANGPTL4, ANKRA2, ANO8, ANP32B, ANXA1, ANXA11, AP1G1, AP1M1, AP1S2, AP2A1, AP2A2, AP4S1, APEX1, APH1B, APLP1, APOA1, APOC1, APOF, APP, AQP4, AR, AREG, ARF3, ARFGAP3, ARHGAP23, ARHGAP27, ARHGDIB, ARHGEF16, ARHGEF25, ARHGEF5, ARHGEF9, ARID5B, ARIH1, ARL14, ARL2BP, ARMC8, ARPP21, ARRB2, ARRDC4, ART1, ASAH2B, ASAP2, ASF1B, ASPH, ASS1, ATAD2, ATM, ATOX1, ATP1A2, ATP1A4, ATP1B2, ATP2A2, ATP2A3, ATP2C1, ATP5F1D, ATP5IF1, ATP5PO, ATP6V1C2, ATP6V1F, ATP6V1G1, ATP8A1, ATP8B4, ATXN1, AURKA, AVL9, AVPR1A, AZIN1, B2M, B3GALNT2, B3GNT5, B4GALT1, BAMBI, BAZ1A, BAZ2B, BBLN, BBOX1, BCAM, BCAP31, BCL10, BCL2, BCL2L11, BCL6, BCR, BDNF, BECN2, BET1, BEX1, BEX2, BGN, BICD1, BIK, BIRC3, BIRC5, BLMH, BLNK, BLOC1S5, BLZF1, BMAL1, BMERB1, BMI1, BMP2, BMP4, BMP6, BMP8A, BNIP2, BNIP3, BPTF, BRCA1, BRCA2, BSG, BSPRY, BST2, BTF3, BTG3, BTNL9, BUB1B, C1R, C1orf21, C4BPB, C5, C5AR1, C8G, CA11, CA4, CA9, CACNA1G, CACNA1H, CACNA1I, CACNB3, CACNG1, CAD, CADM1, CALB1, CALM2, CALM3, CAMK1, CAMK2A, CANX, CAP2, CAPN5, CARNS1, CASP7, CAT, CAV1, CAVIN2, CBFB, CBL, CBLB, CBX4, CCBE1, CCDC146, CCDC170, CCDC28A, CCDC34, CCDC80, CCDC93, CCL1, CCL11, CCL18, CCL2, CCL22, CCL28, CCL5, CCN4, CCNA2, CCNB1, CCNB2, CCND1, CCND2, CCNF, CCNH, CCP110, CCR2, CD14, CD177, CD1C, CD1E, CD24, CD247, CD34, CD38, CD3D, CD44, CD47, CD52, CD59, CD68, CD69, CD7, CD74, CD83, CD9, CD93, CDC123, CDC20, CDC23, CDC25A, CDC42, CDC42BPB, CDC42EP4, CDC45, CDC6, CDC7, CDCA5, CDCA7, CDH1, CDH11, CDH13, CDH2, CDH3, CDK1, CDK14, CDK16, CDK19, CDK5R1, CDK6, CDKN1C, CDKN2A, CDKN2B, CDKN2C, CDKN2D, CDKN3, CDR2, CDX2, CEACAM6, CEBPA, CEBPB, CEBPD, CELF2, CENPA, CENPC, CENPE, CENPF, CENPN, CES1, CFAP126, CFH, CFI, CGAS, CHAF1B, CHEK1, CHIA, CHIT1, CHMP4A, CHP2, CHPF2, CHRNA5, CHST7, CHST8, CHUK, CITED2, CKAP2, CKAP4, CKB, CKS1B, CKS2, CLCN3, CLCN7, CLDN14, CLDN4, CLEC11A, CLEC4E, CLIC6, CLK2, CLNS1A, CLTB, CNGA3, CNIH3, CNN3, CNOT6L, CNR1, CNTF, CNTN1, CNTRL, COA5, COL17A1, COL1A2, COL26A1, COL3A1, COL4A1, COL5A3, COL6A1, COL7A1, COL9A1, COL9A2, COLEC12, COMT, COPRS, COPS5, COX6B2, COX7A1, CP, CPM, CPNE3, CPSF3, CPSF6, CREB1, CREB3, CREB3L3, CREB3L4, CRIP1, CRIP2, CRKL, CRTAP, CRYBA2, CRYL1, CSE1L, CSF2RB, CSNK1D, CSNK1G2, CSNK2A1, CSNK2A2, CSNK2B, CSRNP1, CST6, CTDSP2, CTLA4, CTNNA1, CTNND1, CTRL, CTSC, CTSG, CTSH, CTSZ, CUBN, CWH43, CXCL1, CXCL10, CXCL11, CXCL13, CXCL2, CXCL3, CXCL8, CXCR3, CXXC5, CYB561, CYB561D2, CYB5A, CYB5B, CYB5R1, CYBB, CYCS, CYLC2, CYP11B1, CYP26A1, CYP26B1, CYP27A1, CYP27B1, CYP2C8, CYP2J2, CYP4A11, CYRIB, CYS1, DAP3, DAPK1, DAPK3, DAZAP1, DCAF13, DCAF7, DCN, DCTN6, DDOST, DDR1, DDR2, DDX10, DDX11, DDX46, DEFB135, DENND1B, DHX33, DHX37, DHX9, DIAPH2, DIAPH3, DIO3, DIPK1A, DIS3, DKC1, DKK3, DLC1, DLL3, DLL4, DLX4, DMD, DMP1, DNAAF1, DNAH5, DNAJA1, DNAJB9, DNAJC15, DNAJC5, DND1, DNM1, DNM3, DNMBP, DNMT1, DNMT3B, DONSON, DPP3, DPP7, DPPA3, DPYS, DPYSL2, DRC4, DRD1, DSCAM, DTL, DTX2, DUSP1, DUSP10, DUSP4, DUSP5, DUSP6, DUT, DVL3, DYNC1H1, DYRK1B, E2F2, E2F8, EBF3, EBP, ECI1, ECM1, EDEM1, EDN1, EDNRB, EEF1A1, EEF1A2, EEF1D, EFHD2, EGF, EGFR, EGR3, EI24, EIF2B1, EIF3E, EIF3F, EIF4A1, EIF4A3, EIF4B, EIF4G1, EIF4G3, EIF5, EIF5A, ELANE, ELAPOR1, ELF3, ELL2, ELOVL3, EMILIN3, EML2, EML4, EN2, ENG, ENO2, ENPP2, ENPP4, ENTPD1, EP400, EPB41, EPB41L3, EPB42, EPHB3, ERBB2, ERCC2, ERCC5, ERG, ERGIC3, ERMAP, ERO1B, ESD, ESPL1, ESR1, ESS2, ETNK1, ETNK2, ETS2, ETV4, EVL, EWSR1, EXO1, EXOC2, EXOC4, EXOSC7, EYA2, EZR, F10, F11R, F2, F7, FABP5, FAM111B, FAM149A, FAM153A, FAM167A, FAM169A, FAM217B, FAM3D, FAM8A1, FANCA, FASN, FBLN5, FBP1, FBXL20, FBXO27, FBXO32, FBXO33, FBXO42, FBXW10B, FBXW4, FBXW7, FBXW8, FCGR3B, FCN1, FDX1, FGD1, FGF11, FGF12, FGF17, FGF18, FGF19, FGF2, FGF20, FGF7, FGF9, FGFR1, FGFR3, FGR, FHDC1, FHL1, FHL2, FIGNL1, FIRRM, FJX1, FLI1, FLNB, FLOT1, FLOT2, FLT3LG, FMO1, FNDC3A, FOLR1, FOS, FOXK2, FOXN3, FUT4, FXYD5, FYRD1, FZD1, FZD4, FZD6, FZD7, G0S2, G6PC3, G6PD, GAB1, GABRP, GAD1, GADD45A, GALNT5, GALNT6, GART, GAS7, GATA1, GATA2, GATA4, GATD3, GBA2, GBP1, GBP2, GBP6, GCDH, GCH1, GCLC, GCNT4, GDA, GFM2, GFRA1, GFRA2, GHR, GID4, GIMAP1, GINS2, GJD4, GLI3, GLRX, GLS, GLUL, GM2A, GMNN, GNA14, GNAO1, GNB1, GNG11, GNG12, GNG4, GNG7, GNG8, GNGT1, GNGT2, GNPTAB, GNS, GOLT1B, GORASP2, GOT1, GP1BB, GP6, GPATCH2, GPD2, GPHN, GPI, GPM6A, GPM6B, GPNMB, GPR12, GPR137, GPR137B, GPR22, GPR37, GPRASP3, GPRC5D, GRB10, GRB14, GRB2, GRB7, GRHL1, GRIA2, GRIN2B, GRK5, GSE1, GSTA4, GSTM2, GSTM3, GSTO1, GSTT2, GTF2B, GTF2F1, GTF2H3, GTF2I, GTF3C1, GTPBP2, GUCY1A1, GULP1, GYG1, GYPC, GZMA, GZMB, H1-2, H1-3, H2AC8, H2AX, H3C15, H4C9, HADH, HADHA, HAL, HAPSTR1, HARS1, HAUS2, HAX1, HCAR3, HCLS1, HDAC1, HDAC2, HDAC4, HDGF, HDGFL3, HID1, HIF1A, HILPDA, HIPK2, HLA-B, HLA-C, HLA-DMA, HLA-DMB, HLA-DOB, HLA-DQB1, HLA-F, HLA-G, HMBOX1, HMGCS2, HMGN4, HMMR, HNRNPA0, HNRNPA2B1, HNRNPC, HNRNPLL, HOXB7, HOXD4, HPGD, HPRT1, HPS1, HPSE, HRAS, HS3ST3B1, HSBP1, HSD11B2, HSP90AA1, HSPA1B, HSPA4, HSPA8, HTATIP2, HTR7, HYOU1, IARS1, IBA57, ICAM1, ICAM3, ICOS, ID2, ID4, IDH3G, IDO1, IDS, IFI16, IFIT1, IFITM1, IFNA10, IFNAR1, IFNGR2, IFT172, IFT38, IGF1, IGF2BP2, IGF2BP3, IGFBP2, IGFBP5, IKZF5, IL10RB, IL12A, IL12B, IL12RB2, IL13RA1, IL13RA2, IL16, IL17A, IL1A, IL1B, IL1RAP, IL20RA, IL24, IL27RA, IL2RA, IL33R, IL3RA, IL6, IL7, ILF3, IMMT, INAVA, INCENP, ING3, INHBA, INO80B, INO80E, INPP4B, INPP5D, INTS10, IPO13, IPO5, IPO8, IQCK, IRAG1, IRAK1, IRAK3, IRF1, IRF3, IRF5, IRF6, IRS1, IRX3, ITGA2B, ITGA3, ITGA7, ITGAX, ITGB2, ITGB7, ITIH1, ITM2A, ITPA, ITPR1, ITPR3, ITSN2, JAG1, JAK1, JAM2, JUN, KAT2B, KAT6B, KAT8, KCNA6, KCNJ15, KCNJ4, KCNK1, KCNK15, KCNK6, KCNS2, KCTD12, KCTD20, KDM1A, KDM4B, KDM4C, KDR, KERA, KHDC4, KHK, KIAA0232, KIF11, KIF14, KIF1B, KIF5B, KIFC1, KIFC2, KIFC3, KIN, KIR2DL3, KIT, KLF2, KLF3, KLF6, KLHL4, KLHL5, KLK6, KLRB1, KMT5C, KNTC1, KPNB1, KRAS, KRCC1, KRT20, KRT7, L1CAM, LAD1, LAMA2, LAMB1, LAMB2, LAMTOR5, LBX1, LCK, LCN2, LCORL, LCP2, LCT, LDAH, LDHA, LDHAL6A, LDLR, LEPR, LETM1, LGALS2, LGALS3BP, LGR4, LHCGR, LHFPL6, LHX6, LIG1, LILRB4, LLGL1, LLGL2, LMNA, LMNB1, LMO2, LOX, LPXN, LRBA, LRP1, LRP8, LRRC15, LRRC32, LRRC45, LRRC75B, LSM2, LSM3, LSR, LTO1, LUM, LY9, LYN, LYST, LZTS1, MAB21L2, MACROD2, MAD1L1, MAD2L1, MAGEF1, MAL2, MALT1, MAN1B1, MAN1C1, MAOA, MAP1B, MAP2K1, MAP2K2, MAP2K3, MAP2K4, MAP2K6, MAP2K7, MAP3K4, MAP3K7, MAP4K1, MAP4K2, MAP4K5, MAPK1, MAPK10, MAPK11, MAPK14, MAPK3, MAPK9, MAPKAPK2, MARCO, MARF1, MASP1, MAT1A, MATN4, MBD4, MBNL3, MBTPS2, MCL1, MCM2, MCM4, MCM7, MDH1, MDK, MDM2, MDN1, MEAK7, MED23, MED29, MED8, MEF2A, MEFV, MEIS1, MET, MFN2, MGAT2, MGAT3, MGAT4B, MGP, MIA, MIA2, MIB2, MID2, MIF, MIP, MISP, MITF, MKKS, MLST8, MMP10, MMP11, MMP13, MMP7, MMP9, MMUT, MN1, MNAT1, MOCS2, MORC2, MPDU1, MPHOSPH8, MPI, MPND, MPP7, MPPED2, MREG, MRPL12, MRPL38, MRPS6, MRTO4, MSH2, MSRB2, MSX1, MT1A, MT2A, MTARC1, MTARC2, MTMR14, MTMR9, MTOR, MUC2, MX1, MXI1, MYB, MYBL1, MYBL2, MYC, MYF6, MYH10, MYO16, MYO1C, MYO6, MYOG, MYRIP, N4BP2L1, NAA10, NAA38, NAALADL1, NAGPA, NAMPT, NAP1L1, NAP1L4, NAV2, NCAPG, NCK1, NCK2, NCKAP1, NCOA6, NCOR2, NDRG1, NDRG2, NDUFA1, NDUFA13, NDUFA5, NDUFAB1, NDUFB6, NEDD9, NEFL, NEIL1, NEK1, NEK2, NELFB, NEMF, NEO1, NEU1, NEUROG3, NFIL3, NFKB1, NFKB2, NFKBIA, NFKBIL1, NFRKB, NFYA, NFYB, NGF, NIBAN3, NIPSNAP1, NIPSNAP3B, NKX3-1, NLN, NLRP2, NME1, NME7, NMRK1, NMS, NNMT, NOCT, NOD1, NONO, NOVA2, NOXA1, NPDC1, NPFFR2, NPHS1, NPL, NPNT, NPR3, NPY1R, NR1D1, NR2F1, NR2F2, NR3C1, NR4A2, NR4A3, NRAS, NRCAM, NRIP1, NT5C3B, NUCKS1, NUCLEOLIN, NUDT19, NUDT4, NUMB, NUP153, NUP188, NUP205, NUP62CL, NUP88, NUSAP1, NXN, OAS1, OBSL1, OCLN, ODAPH, ODC1, OIP5, OLFM1, OLFML2A, OLR1, OMD, OR10AG1, OR2B11, OR2M3, ORC2, ORC4, OSBPL1A, OSR1, OTUD5, OVOL2, OXSR1, P2RY10, P3H2, P3H4, P4HA1, PABPC4, PAFAH1B1, PAICS, PAIP1, PAK3, PAK4, PAK6, PANK3, PAPOLA, PAQR3, PARD6B, PARD6G, PARM1, PARP1, PARVB, PAWR, PAX5, PAX6, PBX2, PCCA, PCDHB11, PCDHB2, PCDHGA12, PCGF3, PCK1, PCNA, PCSK6, PDE11A, PDE2A, PDE4B, PDE4DIP, PDE8A, PDGFC, PDGFD, PDGFRA, PDHB, PDIA6, PDK2, PDLIM4, PDLIM5, PDZK1IP1, PEG10, PEX11A, PEX16, PFKFB3, PFKL, PFKP, PFN1, PGAM2, PGBD5, PGD, PGLYRP1, PGM2L1, PGRMC2, PHACTR1, PHF3, PHIP, PHKA1, PHKA2, PHLDA1, PHLDA2, PHLDB2, PHLDB3, PHOX2A, PI3, PICALM, PIK3C2G, PIK3CA, PIK3CD, PIK3CG, PIK3R3, PIK3R4, PIK3R5, PIM1, PIM2, PIN1, PIP5K1C, PITPNB, PITPNC1, PITRM1, PITX2, PKHD1, PKLR, PKN1, PKNOX1, PLA2G1B, PLA2G2F, PLA2G4E, PLAC8, PLAT, PLAU, PLCG2, PLCL1, PLCXD1, PLD6, PLEK, PLET1, PLG, PLIN3, PLK4, PLOD2, PLPP3, PLPPR2, PLS1, PLSCR4, PLTP, PLXNB2, PMF1, PMM1, PMP22, PNP, PNRC1, PNRC2, POGLUT2, POLA2, POLD1, POLD4, POLE2, POLR1C, POLR2B, POLR2G, POLR2H, POLR2K, POLR2L, POLR2M, PON1, POP7, POU2AF1, POU2F2, POU2F3, POU4F1, PPARD, PPM1F, PPP1CB, PPP1CC, PPP1R15A, PPP1R1C, PPP2CA, PPP2CB, PPP2R1A, PPP2R2B, PPP2R5C, PPT2, PRC1, PRDX2, PREX1, PRG4, PRKAA2, PRKACA, PRKAR1B, PRKAR2A, PRKCA, PRKCB, PRKCD, PRKCI, PRKCQ, PRKCZ, PRKX, PRL, PRLR, PRM3, PRODH, PROM1, PRR11, PRSS1, PRSS2, PRSS23, PRTG, PRX, PSAT1, PSENEN, PSMA1, PSMA4, PSMA7, PSMA8, PSMB5, PSMB7, PSMB8, PSMC1, PSMC2, PSMC4, PSMC5, PSMC6, PSMD1, PSMD2, PSMD3, PSMD4, PSMD5, PSMD7, PSMD8, PSME1, PSMG2, PSORS1C2, PSRC1, PTBP1, PTCD3, PTDSS2, PTEN, PTGER2, PTGER3, PTGES, PTGES3, PTGIR, PTH1R, PTK2B, PTMA, PTP4A3, PTPA, PTPN1, PTPN12, PTPRC, PTPRF, PTPRG, PTPRR, PTX3, PXK, PYGM, QSOX1, RAB11A, RAB13, RAB25, RAB27A, RAB27B, RAB31, RAB32, RAB38, RAB3B, RAB5A, RAB5C, RAB5IF, RAB8B, RABGGTB, RAC1, RAC2, RACGAP1, RACK1, RAD1, RAD17, RAD21, RAD23A, RAD51, RAD54B, RAD54L, RALBP1, RAMAC, RAMP1, RAMP2, RAMP3, RANGAP1, RAP1A, RAP1B, RAP1GAP, RAP1GAP2, RAPGEF2, RARA, RARRES1, RASD1, RASGEF1B, RASGRF1, RASGRP2, RASSF4, RB1, RBBP7, RBFOX2, RBL2, RBM12, RBM25, RBM3, RBM39, RBM47, RBM6, RBMS1, RBMS2, RBMX, RBMXL2, RBPMS2, RBX1, RCAN1, RCN1, RECK, REEP1, REPS2, RER1, RERE, RET, REXO2, RFC3, RFFL, RGCC, RGS1, RHOB, RHOC, RHOG, RHOU, RIF1, RIOX1, RIOX2, RLIM, RMI1, RMND5A, RNASE4, RNASEH2C, RND3, RNF126, RNF187, RNF5, RPA1, RPA4, RPE, RPGR, RPH3A, RPL10, RPL10A, RPL13, RPL13A, RPL18, RPL26L1, RPL28, RPL30, RPL35, RPL38, RPL3L, RPL4, RPL5, RPL9, RPS11, RPS14, RPS17, RPS4X, RPS4Y1, RPS6KA1, RPS6KA2, RPS6KA3, RPS6KA4, RPS6KB2, RPS9, RRAD, RRM1, RRM2, RTCA, RTN1, RUBCN, RUNX3, RUSC1, RUVBL2, RXRA, S100A7, S100B, S100P, S1PR1, SAA1, SAA4, SACK1D, SAMD4A, SAMSN1, SARDH, SAT1, SATB1, SCAMP1, SCARA5, SCG5, SCGB2A1, SCNN1A, SCRN1, SDC1, SDCBP, SEC14L1, SEC23A, SEC24D, SEC61A1, SECTM1, SELENOP, SEMG1, SERPINA3, SERPINB2, SERPINE1, SERPINH1, SESN3, SETMAR, SFTPA1, SGK1, SGO1, SH2B3, SH2D2A, SH3BGRL2, SH3GL2, SHANK3, SHB, SHC1, SHC2, SHCBP1, SHE, SHH, SHISAL1, SHMT2, SHOX2, SIGMAR1, SIK1, SIPA1L1, SIVA1, SKP1, SKP2, SLA, SLC10A2, SLC15A3, SLC16A5, SLC17A7, SLC19A2, SLC20A1, SLC25A12, SLC25A24, SLC25A28, SLC25A3, SLC25A31, SLC27A2, SLC27A5, SLC29A1, SLC2A1, SLC30A5, SLC31A2, SLC35A3, SLC35A5, SLC35B4, SLC35D1, SLC35D4, SLC37A4, SLC38A1, SLC38A12, SLC38A2, SLC39A8, SLC3A1, SLC44A1, SLC44A5, SLC45A3, SLC47A2, SLC4A7, SLC6A14, SLC6A15, SLC6A6, SLC7A1, SLFN12L, SLFN5, SMAD2, SMAD6, SMARCC2, SMARCD2, SMC3, SMIM14, SMPD1, SMYD3, SNAI2, SNAPC1, SND1, SNPH, SNRPB, SNRPC, SNRPD2, SNRPE, SNX1, SNX10, SNX16, SNX9, SOCS1, SOD1, SOD2, SORL1, SOS1, SOX13, SOX15, SOX3, SOX9, SP100, SP110, SP3, SP5, SPAG1, SPANXD, SPC25, SPDEF, SPECC1L, SPIB, SPINK1, SPINT1, SPINT2, SPN, SPOCK3, SPP1, SPRR2D, SPRY1, SPRY4, SRC, SRCIN1, SREBF1, SRPRB, SRRM1, SRSF1, SRSF10, SRSF11, SRSF2, SRSF6, SRSF7, SSB, SSPN, SSTR2, ST8SIA4, STAB1, STAM2, STAT1, STAT2, STAT4, STAT5A, STAT5B, STBD1, STC1, STIL, STIP1, STK26, STK3, STK39, STMN1, STRAP, STRN3, STS, STX3, STX7, STXBP2, SUGT1, SULF1, SUMO1, SUN2, SUPT4H1, SURF1, SYK, SYNCRIP, SYNJ1, SYTL4, TAC3, TACC1, TADA3, TAF1B, TAF1D, TAF5, TARS1, TAS2R40, TBC1D9, TBCA, TBL1XR1, TBX21, TCF15, TCF19, TCF7, TCN2, TCP11, TENT5C, TERF2, TES, TEX19, TFB2M, TFDP2, TFPI2, TFRC, TGFB3, TGM2, THBS1, THBS2, THPO, THY1, TIAM1, TIAM2, TIMM9, TIMP1, TLE3, TLE5, TLN1, TLR1, TLR7, TMCC3, TMCO6, TMED2, TMEFF2, TMEM106B, TMEM109, TMEM123, TMEM158, TMEM165, TMEM25, TMEM47, TMEM59, TMEM68, TMPO, TMPRSS2, TMPRSS3, TMSB4Y, TMT1A, TMX2, TMX4, TNFAIP6, TNFAIP8, TNFRSF10D, TNFRSF11B, TNFRSF4, TNFRSF9, TNFSF8, TNFSF9, TNIP2, TNKS, TNKS2, TNP2, TNRC6C, TNS3, TOB1, TOB2, TOLLIP, TOM1L2, TOMM34, TOP2A, TP53, TP53INP1, TPGS2, TPP1, TPR, TPT1, TPX2, TRAF3, TRAF6, TRAPPC9, TRIAP1, TRIB2, TRIB3, TRIM16, TRIM22, TRIM28, TRIM32, TRIM4, TRIQK, TRMT2B, TRPC4AP, TRPM8, TSC2, TSC22D3, TSPAN1, TSPAN12, TSPAN32, TSPAN4, TSPO, TSSK6, TTC12, TTC39A, TTK, TTLL12, TUBB2A, TUBB2B, TWF1, TXNDC5, TXNIP, TXNRD1, TXNRD3, TYRO3, TYRP1, U2AF1, UBA2, UBE2D1, UBE2G2, UBE2H, UBE2J2, UBE2QL1, UBE2T, UBE2Z, UBE4B, UBR1, UBXN2A, UBXN4, UBXN6, UCK2, UCKL1, UFM1, UGGT1, UGT1A10, UGT1A6, UGT1A8, ULK1, UPB1, UQCRFS1, USP11, USP4, USP9X, UTRN, VAV1, VAV3, VCAM1, VCL, VEGFB, VHL, VIL1, VIM, VLDLR, VPREB3, VPS13C, VPS52, WARS1, WAS, WASHC3, WASL, WDR26, WDR3, WDR37, WDR43, WEE1, WFIKKN1, WFS1, WIPF1, WNK1, WNT11, WNT2, WNT2B, WNT5A, WNT8A, WNT9B, WSB1, XAB2, XBP1, XPA, XPC, XPO1, XRN1, YBX2, YIPF6, YTHDC1, YWHAB, YWHAE, YWHAG, YY1, ZBTB14, ZBTB18, ZC3H15, ZDHHC13, ZDHHC21, ZFPM1, ZKSCAN5, ZMAT3, ZMPSTE24, ZMYM2, ZNF16, ZNF217, ZNF304, ZNF385B, ZNF444, ZNF623, ZNF652, ZNF704, ZNF706, ZNF750, ZNF813, ZNF879, ZNRF2, ZRSR2, ZSCAN16, ZSCAN31, ZSWIM5, ZWILCH, ZWINT, ZYX
